Gene lists read by software from the paper's tables and supplementary files (Rummagene). Names were converted to human gene symbols, whatever the organism studied; row order is not kept.

Genes (1934): A2M, AASDH, AASS, ABCA5, ABCA6, ABCB7, ABCB9, ABCC11, ABCD2, ABCG2, ABHD1, ABLIM1, ABRAXAS1, ACACA, ACACB, ACAD11, ACBD4, ACCS, ACER2, ACIN1, ACO1, ACRBP, ACSBG1, ACSL6, ACSM1, ACSM3, ACSS2, ACTR3C, ACVR1, ACVR2A, ADA2, ADAM17, ADAMTS6, ADAMTSL5, ADCK1, ADCK5, ADCY1, ADGRE1, ADGRE3, ADPRH, ADPRM, ADTRP, AFF1, AFF4, AFG2A, AGAP4, AGBL3, AGL, AHNAK, AIG1, AJUBA, AKAP11, AKAP12, AKAP9, AKR1E2, ALCAM, ALDH7A1, ALDOC, ALG10, ALG10B, ALKBH7, ALKBH8, ALMS1, ALOX5, ALPK1, AMMECR1, AMY2B, ANGPTL6, ANK1, ANK3, ANKDD1A, ANKEF1, ANKMY2, ANKRD18A, ANKRD36, ANKRD36B, ANKRD36C, ANKRD52, ANKRD55, ANKRD65, ANKS3, ANP32E, ANTXR2, ANXA1, ANXA5, AP1G1, AP3M2, APC, APH1B, API5, APLF, APOOL, AQP3, ARCN1, AREL1, ARGLU1, ARHGAP5, ARHGAP6, ARHGEF40, ARHGEF5, ARHGEF6, ARID4B, ARID5B, ARL13B, ARL14EP, ARL4A, ARMC8, ARMCX1, ARMCX2, ARMCX4, ARMCX5, ARRDC3, ARSK, ASAH2, ASB3, ASB7, ASGR1, ASH1L, ASH2L, ASMT, ASRGL1, ATAD2B, ATAD3C, ATAD5, ATAT1, ATF6, ATF7IP, ATG14, ATG2A, ATG2B, ATL3, ATM, ATP11A, ATP2A1, ATP6AP2, ATP6V0E2, ATP6V1C1, ATP9B, ATPSCKMT, ATXN1, ATXN3, ATXN7, ATXN7L1, AZIN2, B3GALT9, B3GAT2, B4GAT1, BABAM2, BACH1, BASP1, BBS10, BBS12, BBS4, BBS5, BBS7, BCKDHA, BCL2L14, BCL6, BCLAF1, BDH1, BEGAIN, BEND5, BEST1, BEX3, BEX5, BGLAP, BICD1, BICRAL, BIN3, BIRC3, BLOC1S5, BLTP1, BMP4, BMPER, BMS1, BRD3OS, BRSK1, BRWD3, BTAF1, BTBD10, BTBD8, BTD, BTK, C10orf67, C12orf76, C14orf132, C15orf62, C19orf38, C1RL, C1orf162, C1orf198, C1orf54, C1orf74, C21orf91, C22orf15, C2CD2, C2CD5, C2orf68, C2orf92, C3orf38, C3orf52, C4BPB, C5AR1, C5orf63, C6orf120, C6orf89, C8orf76, C8orf88, C9orf72, CAB39L, CACFD1, CACNA1F, CACNB4, CALCOCO2, CALU, CALY, CAMK4, CAMKK1, CAMKMT, CAMSAP2, CARD6, CARF, CASC3, CASKIN2, CATSPERT, CAVIN1, CBR3, CC2D1B, CCDC126, CCDC134, CCDC141, CCDC144A, CCDC170, CCDC183, CCDC200, CCDC22, CCDC27, CCDC82, CCDC85C, CCDC87, CCDC88A, CCDC93, CCDC9B, CCL23, CCL25, CCNE2, CCNG1, CCNH, CCNL1, CCNT2, CCR10, CCR3, CCR4, CCR6, CCR8, CCSER1, CCT6B, CD101, CD14, CD200, CD22, CD27, CD28, CD34, CD36, CD4, CD5, CD55, CD59, CD68, CD69, CD79A, CD80, CD82, CD8B2, CDC14A, CDC14B, CDC23, CDC25A, CDC27, CDC50A, CDHR2, CDIN1, CDK12, CDK14, CDK18, CDK5RAP2, CDKL1, CDKL4, CDKN1B, CDKN1C, CDNF, CDYL2, CELF4, CENPC, CENPO, CENPP, CENPT, CEP112, CEP164, CEP192, CEP290, CEP41, CEP57, CEP57L1, CEP68, CEP95, CEP97, CERKL, CETP, CFAP20, CFAP210, CFAP36, CFAP43, CFAP54, CFAP57, CFAP69, CFAP95, CFAP96, CHD1, CHD2, CHD7, CHDH, CHEK1, CHEK2, CHML, CHN1, CHRNA7, CHRNE, CHST15, CIDEC, CILK1, CIMIP2B, CLASP1, CLASP2, CLC, CLCC1, CLCN3, CLCN5, CLDN7, CLEC3B, CLEC4A, CLEC9A, CLHC1, CLIC2, CLIC4, CLIP4, CLK4, CLPX, CLU, CMTR1, CNIH2, CNKSR1, CNKSR3, CNN3, CNOT9, CNP, CNPY4, CNTD1, CNTNAP1, COBLL1, COG2, COPS2, COQ5, COQ6, CORO1C, COX10, COX15, CPA5, CPAP, CPLANE1, CPM, CPNE3, CPSF3, CR1, CR2, CRABP2, CRACR2A, CRB3, CRBN, CREB3L3, CREBRF, CREBZF, CRHBP, CRISPLD2, CRLF2, CRMP1, CRY2, CRYBG1, CRYBG3, CRYL1, CSF1R, CSF2RB, CSTPP1, CTLA4, CTNNBL1, CTNND1, CTR9, CTSB, CTSL, CUL2, CXADR, CXCR4, CYB5D1, CYFIP1, CYGB, CYP24A1, CYP26C1, CYP2J2, CYP46A1, CYP4B1, CYSLTR1, CYSLTR2, CYTIP, DACH2, DAG1, DAPK1, DAPP1, DCPH1, DCUN1D1, DDIAS, DDR1, DDX11, DDX17, DDX19A, DDX3X, DDX3Y, DDX5, DDX50, DDX59, DDX6, DDX60, DDX60L, DEPDC5, DEPTOR, DGCR8, DHRS9, DHTKD1, DHX16, DHX35, DHX40, DHX57, DHX8, DIAPH3, DIS3L2, DISP2, DISP3, DKK3, DLGAP1, DLGAP2, DMD, DMTF1, DNAH1, DNAH8, DNAJA3, DNAJB5, DNAJB9, DNASE2, DND1, DNM3, DNTT, DOCK4, DOCK9, DPH6, DPP4, DPP8, DPY19L4, DRD3, DST, DTD2, DTX3L, DTYMK, DUSP10, DUSP6, DYNC1H1, DYNC2H1, DYNLT4, DZIP3, E2F6, EBI3, ECE1, ECM1, ECPAS, EDEM3, EDRF1, EFCAB13, EFCAB7, EFL1, EFNA1, EFR3A, EGFL7, EHHADH, EIF1AY, EIF2AK2, EIF2S3B, EIF3A, EIF3CL, EIF4EBP3, ELAPOR1, ELF1, ELMO1, ELP2, ELP3, EMC1, EML4, ENDOV, ENPP3, ENTHD1, ENTPD1, ENTPD4, ENTPD5, EOGT, EPAS1, EPB41, EPB41L3, EPC1, EPGN, EPHX1, EPM2AIP1, EPPK1, EPS15, EPS15L1, EPSTI1, ERAP1, ERCC5, ERCC6, ERCC6L2, ERG, ERMN, ERVFRD-1, ESCO1, ESS2, ETFBKMT, ETFRF1, EVA1A, EVPL, EXD2, EXOC2, EXOC6B, EXOC8, EXOSC10, EZH1, F11R, F13A1, F5, F8, FAAH2, FAHD2B, FAM114A2, FAM120B, FAM124B, FAM135A, FAM13A, FAM13B, FAM149A, FAM151B, FAM153A, FAM171A1, FAM171B, FAM227B, FAM228B, FAM229B, FAM234B, FAM241B, FAM53C, FANCL, FANK1, FARP1, FAS, FAXDC2, FBF1, FBLN7, FBXO38, FCER1A, FCGRT, FDXACB1, FGD6, FHIP1A, FIP1L1, FKBP14, FKTN, FLCN, FLNB, FLVCR2, FMN1, FMO4, FMO5, FNBP1L, FNIP1, FOS, FOXN2, FOXP3, FPGT-TNNI3K, FRMD6, FRY, FRYL, FSCN1, FSTL3, FTSJ3, FYCO1, FZD6, G3BP2, GAB4, GABBR1, GABPB2, GAL3ST4, GALNT6, GALNT7, GALT, GARIN1A, GARRE1, GATA2, GATAD2B, GBF1, GBP1, GBP2, GBP4, GCC2, GCK, GCNT4, GDF10, GET1, GFPT1, GGT7, GHRL, GINS2, GINS3, GIPC2, GIPC3, GIT2, GJB6, GK, GLIPR1, GLS2, GM2A, GMPR2, GMPS, GNB5, GNG11, GNL3L, GNPAT, GNPDA2, GNPNAT1, GNS, GOLGA3, GOLGA5, GOLGA6L9, GOLGB1, GOLM2, GOLT1A, GOLT1B, GON4L, GOSR1, GP5, GPAT3, GPATCH2, GPATCH8, GPC3, GPER1, GPHN, GPHRB, GPM6B, GPR135, GPR142, GPR152, GPR155, GPR174, GPR34, GPRASP1, GPRIN1, GPX7, GRAPL, GRIN3A, GRK3, GRK5, GRM2, GRPEL2, GSTM1, GTF2A1, GTF2F1, GTF2H3, GTF3C3, GTPBP4, GTPBP8, GUCY1B1, GUF1, GYS1, H1-0, H1-1, H1-2, H1-3, H1-4, H2AC13, H2AC21, H3-7, H3C13, H3C6, H4C16, H4C6, HADH, HAPLN3, HAS3, HASPIN, HAUS5, HAUS8, HBS1L, HCCS, HCFC1, HDAC4, HDC, HDHD3, HEATR9, HECW2, HELB, HELZ2, HEMGN, HEMK1, HFE, HGF, HIPK3, HIVEP1, HIVEP2, HK1, HK3, HKDC1, HLA-C, HLA-DQB2, HMBOX1, HMBS, HMGN5, HMGXB3, HOMER1, HOMEZ, HOOK1, HOOK2, HOXB6, HPCAL4, HPGDS, HPSE, HRH2, HROB, HSD17B4, HSF5, HSP90AB1, HSPBAP1, HTR1F, HYKK, ICOSLG, IDS, IFI35, IFI44, IFI44L, IFI6, IFIT1, IFIT2, IFIT3, IFIT5, IFNLR1, IFT172, IFT38, IFT57, IFT70A, IFT74, IGF1R, IGSF22, IL10, IL18R1, IL20RB, IL23A, IL2RA, IL3RA, IL4, IL7R, IMPG2, INKA1, INMT, INO80D, INPP4B, INSL3, INTS12, INTS2, INTS3, INTS9, INVS, IPCEF1, IPO8, IQSEC1, IQSEC3, IRF6, IRF9, ISG15, ITFG2, ITGA2, ITGA9, ITK, ITM2A, ITPR1, IZUMO4, JAM3, JDP2, JHY, KALRN, KANK1, KAT6A, KBTBD11, KBTBD8, KCNE2, KCNE3, KCNIP4, KCNJ14, KCNK5, KDELR3, KDM2A, KDM3A, KDM4C, KDM5A, KDM5D, KHNYN, KIAA0319L, KIAA0513, KIAA0825, KIAA0930, KIAA1217, KIAA1328, KIDINS220, KIF16B, KIF18A, KIF5A, KIF9, KIR3DL3, KLF6, KLHDC7B, KLHDC9, KLHL11, KLHL13, KLHL28, KLHL34, KLHL4, KLHL6, KLHL9, KLKB1, KMT2D, KNDC1, KNOP1, KRR1, KRTAP4-3, KRTCAP3, L3MBTL3, LAMA2, LAMB2, LAMC3, LAMP3, LARP4, LATS1, LAYN, LCOR, LDAH, LDOC1, LGALS8, LGALS9, LHX4, LIG1, LIG4, LIMS2, LINS1, LIPA, LMAN2L, LMLN, LMNA, LMO7, LMTK3, LNX1, LONRF3, LPCAT2, LPIN1, LRATD2, LRBA, LRIG2, LRP1, LRPPRC, LRRC28, LRRC32, LRRC39, LRRC56, LRRTM2, LRTOMT, LTA, LTBP2, LUM, LY6E, LY6G5C, LY86, LY96, LYSMD1, LZIC, MAD2L1, MADD, MAGEE1, MAGT1, MAIP1, MAK16, MAL, MAML2, MANSC1, MAP1B, MAP3K14, MAP3K7CL, MAPRE3, MAST4, MASTL, MATCAP1, MB21D2, MBD4, MBD6, MBNL1, MBOAT1, MBOAT4, MCF2L, MCFD2, MCM2, MCM8, MDH1B, MDM4, MDN1, MEAK7, MECR, MED12, MELK, MEOX1, MEST, METTL14, MFGE8, MFN1, MGST1, MIA3, MICAL3, MICU1, MINDY1, MINDY3, MINDY4, MIPEP, MISO1, MLF1, MLH3, MLKL, MMGT1, MMP15, MN1, MND1, MNDA, MOB3B, MOK, MON1A, MORC3, MORN1, MORN3, MPDU1, MPHOSPH10, MPHOSPH9, MPP7, MRC1, MRPS25, MRTFB, MS4A1, MS4A2, MS4A3, MS4A4E, MS4A6A, MSMP, MSRB1, MST1, MSTO1, MT-ND6, MTA2, MTA3, MTERF1, MTF1, MTOR, MTR, MTRES1, MTREX, MTRF1, MTRR, MTUS1, MTX3, MUC1, MX1, MX2, MXRA8, MYADM, MYBBP1A, MYH11, MYH9, MYLK, MYO16, MYO18A, MYO1C, MYO5B, MYOF, MYORG, N4BP2, NAA15, NABP1, NAF1, NAGA, NAP1L2, NAP1L3, NAV1, NBDY, NBEA, NBEAL1, NBPF1, NBPF10, NBPF15, NCAPG, NCAPG2, NCBP1, NCBP2, NCDN, NCF2, NDEL1, NDRG2, NDST1, NEDD9, NEFH, NEFL, NEGR1, NEIL2, NEK3, NEK4, NEK9, NEU3, NEURL2, NEXN, NF1, NFIC, NFIX, NFS1, NFXL1, NHSL1, NIBAN1, NINJ2, NIPSNAP1, NIPSNAP3A, NKAP, NKAPL, NKIRAS1, NKTR, NKX3-1, NLE1, NLGN3, NLGN4Y, NLK, NLRC4, NLRP12, NLRP3, NMNAT1, NMNAT3, NOL10, NOL8, NOLC1, NONO, NOP58, NOP9, NOTCH2, NPM2, NPM3, NPR1, NPR3, NR1H3, NR3C2, NR4A1, NRAS, NSMCE2, NSUN4, NTAQ1, NUBPL, NUDCD1, NUDT12, NUDT17, NUFIP2, NUMA1, NUMB, NUP133, NUP160, NUP214, NUP43, NUP50, NUP58, NUP88, NUP98, NUTM2A, NYNRIN, OAS1, OAS2, OAS3, OBSCN, OCRL, ODF2, OGDH, OGT, OLFM2, OPA1, OR1D2, ORMDL3, OSBPL11, OSBPL1A, OSGEPL1, OSM, OTOF, OTUD6B, OXSM, P2RY14, P3H3, PAFAH1B3, PAK2, PALM2AKAP2, PAPOLG, PAQR7, PARP14, PARP15, PARP16, PARP9, PATJ, PBXIP1, PCDH9, PCDHGA12, PCDHGB4, PCMTD1, PCYOX1, PDE4B, PDHX, PDIK1L, PDS5B, PDZD2, PDZK1, PEAR1, PEBP1, PELI1, PELP1, PERP, PEX19, PFN2, PFN4, PGAP1, PGAP2, PGBD4, PGM2, PGM2L1, PGS1, PHC3, PHF21A, PHF3, PHIP, PHKB, PHTF2, PI16, PIGA, PIGL, PIK3C2B, PIK3C3, PIK3R4, PIK3R6, PIM2, PINLYP, PIP4K2B, PIP5K1A, PITPNM3, PKD2L2, PKIG, PKN2, PKP2, PKP4, PLA2G1B, PLAG1, PLD1, PLEKHB1, PLEKHG1, PLEKHM3, PLK2, PLLP, PLP2, PLPP6, PLSCR1, PLXNA1, PLXNB2, PMAIP1, PMP22, PNISR, PNPLA7, PNPO, PNPT1, POF1B, POGZ, POLA1, POLA2, POLE, POLE2, POLI, POLR1A, POLR2A, POLR2D, POLR2M, POLR3B, POLR3C, POLR3F, POMK, POPDC2, POU5F2, PPARGC1B, PPIL1, PPIL4, PPIP5K2, PPP1R15A, PPP1R2B, PPP1R3B, PPP2R3A, PPP2R3B, PPP4R3B, PRC1, PRDM1, PRDM15, PRDM8, PRDX2, PREPL, PRG2, PRG4, PRH1, PRIM1, PRKAA1, PRKAB2, PRKCB, PRKDC, PRKG2, PRKN, PRNP, PROM1, PRORP, PROSER2, PROSER3, PRPF38A, PRPF39, PRR22, PRR3, PRRC1, PRRT2, PRRT3, PRSS16, PRUNE2, PSAT1, PSMA8, PTCD2, PTGIR, PTH2R, PTP4A3, PUM1, PUM3, PUS3, PUS7L, PYCR3, PYGL, PZP, QTRT2, R3HCC1L, RAB15, RAB19, RAB20, RAB36, RABL2A, RAD18, RAD50, RAD51AP1, RAD54B, RADX, RAI2, RANBP2, RANBP6, RAPGEF5, RAPGEF6, RARS2, RASAL1, RAVER2, RBBP5, RBBP9, RBM11, RBM19, RBM20, RBM27, RBM41, RBM44, RBM45, RBMS3, RBMXL1, RCBTB1, RECK, REDIC1, RELCH, REM2, RESF1, RFC3, RFPL2, RFT1, RGPD2, RGPD3, RGS12, RIBC2, RIC3, RICTOR, RIGI, RIOK1, RIOK2, RLF, RLIM, RMND5B, RNASE4, RNASE6, RNASET2, RND1, RNF122, RNF125, RNF14, RNF144B, RNF168, RNF20, RNF207, RNF214, RNF38, RNF43, RNFT2, RNPC3, ROBO2, ROM1, ROPN1B, RPGR, RPGRIP1L, RPS10-NUDT3, RPS4Y1, RPS6KA5, RPS6KA6, RPS6KL1, RPS9, RRM2B, RSAD2, RSBN1, RSRP1, RTL10, RTN4IP1, RUFY2, RUMY1, RUMY2, RXFP1, SAFB2, SAMD12, SAMD4A, SAMD9, SAMHD1, SAPCD1, SARAF, SARDH, SAYSD1, SBNO1, SBNO2, SC5D, SCAPER, SCARB1, SCFD2, SCIN, SCML2, SCN1B, SCN3A, SCYL3, SDAD1, SDC4, SDCBP2, SDCCAG8, SECTM1, SEH1L, SELENOI, SELENOM, SELL, SEMA5A, SEMA5B, SENP1, SENP2, SENP7, SEPHS1, SEPSECS, SEPTIN10, SERAC1, SERINC5, SERPINB8, SERPINC1, SETD7, SETX, SF3A1, SF3A3, SF3B1, SF3B3, SGCB, SGCD, SGK1, SGTA, SGTB, SH3BGRL2, SH3D19, SH3PXD2A, SH3YL1, SHANK3, SHMT1, SHMT2, SHPK, SHPRH, SHTN1, SIAH3, SIN3A, SIPA1L2, SIPA1L3, SIRPB1, SIRT6, SLC10A1, SLC10A7, SLC12A5, SLC12A6, SLC14A2, SLC15A2, SLC16A1, SLC16A10, SLC16A7, SLC18A2, SLC18B1, SLC19A1, SLC25A13, SLC25A23, SLC25A26, SLC25A32, SLC25A46, SLC25A53, SLC27A1, SLC2A5, SLC30A7, SLC30A9, SLC35A5, SLC35F5, SLC38A1, SLC38A6, SLC41A1, SLC44A3, SLC46A1, SLC48A1, SLC4A5, SLC5A2, SLC5A5, SLC7A6, SLC8A1, SLC8B1, SLC9A6, SLC9A9, SLC9B2, SLFN12, SLFN5, SLITRK4, SMARCA1, SMARCA5, SMC1B, SMC5, SMCR8, SMG1, SMG6, SMIM35, SMYD5, SNAP29, SNAPC3, SNAPC4, SNX19, SNX22, SNX32, SNX33, SOCS5, SOCS6, SOCS7, SOD2, SORCS3, SORD, SOS1, SP110, SP140, SPAG1, SPART, SPAST, SPATA1, SPDYA, SPECC1L, SPEF2, SPESP1, SPICE1, SPINT1, SPMIP8, SPOCK2, SPOCK3, SPPL2B, SPRED2, SPTAN1, SPTBN1, SPTLC3, SRBD1, SRGAP2B, SRGAP2C, SRPRA, SRRT, SSC5D, SSTR3, ST3GAL3, ST6GALNAC3, STAP1, STAP2, STARD5, STAT1, STAT2, STAT3, STAU2, STEEP1, STK33, STK36, STK38, STK4, STN1, STON1, STX16, STX17, STYX, SUCO, SULF2, SULT1B1, SUPT5H, SUPT6H, SUPT7L, SUPV3L1, SUSD2, SYNC, SYNE2, SYNE3, SYNE4, SYNM, SZT2, TACC3, TACSTD2, TAF1, TAF15, TAF1A, TAF1B, TAF2, TAFA2, TAGAP, TAGLN, TAMM41, TANC2, TARDBP, TAS2R46, TASL, TASP1, TBC1D32, TBC1D4, TBCE, TBX6, TCAF2, TCEA3, TCEAL2, TCEAL3, TCEAL9, TCERG1, TCF12, TCF7, TCF7L2, TCFL5, TCN1, TCP11L2, TCTN1, TCTN2, TDRKH, TENT5C, TEP1, TESK2, TESPA1, TET1, TEX2, TFB1M, TFPI, TFRC, TGFB1I1, TGFBI, TGM2, THOC1, THOC2, THOC3, THRB, THUMPD3, TIAM1, TIAM2, TICAM1, TIGD1, TIGD7, TIMP1, TIPARP, TKTL1, TLCD2, TLDC2, TLN2, TLR2, TLR3, TLR6, TM4SF1, TM9SF1, TM9SF2, TM9SF4, TMED4, TMEM106B, TMEM120B, TMEM131L, TMEM140, TMEM154, TMEM168, TMEM177, TMEM231, TMEM243, TMEM244, TMEM269, TMEM38B, TMEM39A, TMEM41B, TMEM50B, TMEM63A, TMEM63B, TMF1, TMIE, TMOD2, TMPRSS13, TMSB4Y, TMT1A, TMTC2, TMX3, TNFAIP3, TNFRSF10D, TNFRSF19, TNFRSF4, TNFSF13B, TNNC2, TNS3, TOE1, TOM1, TOP1MT, TP53BP1, TP53INP1, TP53TG3, TPGS2, TPK1, TPR, TPRN, TPSAB1, TPSB2, TPSD1, TRABD2A, TRAFD1, TRAIP, TRAK2, TRAPPC11, TRAPPC13, TRAPPC2B, TRAPPC9, TRAT1, TREM1, TREML2, TRIM16, TRIM21, TRIM22, TRIM25, TRIM31, TRIM38, TRIM45, TRIM46, TRIM47, TRIM5, TRIM52, TRIM66, TRIM7, TRIP10, TRIP13, TRMT11, TRMT1L, TRMT61B, TRPM7, TSC22D3, TSGA10, TSKS, TSNAXIP1, TSPAN10, TSPAN18, TSPYL1, TSPYL2, TSR1, TSSK6, TTC12, TTC14, TTC23L, TTC28, TTK, TTLL5, TTN, TUBA1A, TUBB4A, TUBB6, TUBD1, TUBGCP3, TUBGCP6, TUFT1, TULP3, TVP23C-CDRT4, TWSG1, TXNIP, TYW1, TYW1B, U2AF1, U2SURP, UBA5, UBAP1L, UBAP2, UBE2T, UBE4A, UBE4B, UBIAD1, UBQLN1, UBQLN2, UBR2, UBXN7, UFSP2, UGGT1, ULBP2, ULK2, UNK, UPK2, UQCRHL, USP15, USP18, USP27X, USP37, USP44, USP45, USP46, USP47, USP53, USP54, USP9Y, UTP15, UTP20, UTY, VIRMA, VMA21, VNN1, VPS13A, VPS13C, VSIG1, VSIG4, VWDE, WASHC2A, WASHC4, WASHC5, WASL, WDFY1, WDFY2, WDR19, WDR36, WDR48, WDR5B, WDR7, WDR75, WDR89, WDR90, WNK4, WRN, WWTR1, XAF1, XKRX, XPO4, XRCC2, XRCC3, XRCC4, XRN1, XRN2, YLPM1, YOD1, ZBED2, ZBED6, ZBTB11, ZBTB33, ZBTB37, ZBTB41, ZC2HC1A, ZC3H11A, ZC3H12B, ZC3H13, ZC3HAV1, ZCCHC12, ZDBF2, ZDHHC20, ZDHHC5, ZDHHC9, ZEB1, ZFAT, ZFC3H1, ZFP28, ZFP69B, ZFR2, ZFY, ZFYVE16, ZFYVE27, ZHX1-C8orf76, ZKSCAN1, ZKSCAN2, ZKSCAN3, ZKSCAN8, ZMYM3, ZMYND8, ZNF10, ZNF101, ZNF107, ZNF121, ZNF134, ZNF136, ZNF154, ZNF17, ZNF184, ZNF189, ZNF197, ZNF208, ZNF221, ZNF232, ZNF236, ZNF24, ZNF248, ZNF250, ZNF256, ZNF257, ZNF275, ZNF277, ZNF280D, ZNF281, ZNF292, ZNF300, ZNF326, ZNF33B, ZNF34, ZNF346, ZNF354B, ZNF354C, ZNF365, ZNF37A, ZNF382, ZNF397, ZNF407, ZNF417, ZNF418, ZNF43, ZNF433, ZNF438, ZNF443, ZNF451, ZNF460, ZNF471, ZNF473, ZNF483, ZNF484, ZNF485, ZNF486, ZNF493, ZNF506, ZNF507, ZNF510, ZNF512, ZNF518B, ZNF519, ZNF521, ZNF528, ZNF530, ZNF541, ZNF543, ZNF549, ZNF551, ZNF558, ZNF561, ZNF587, ZNF599, ZNF606, ZNF607, ZNF610, ZNF626, ZNF654, ZNF664, ZNF667, ZNF669, ZNF682, ZNF707, ZNF708, ZNF711, ZNF714, ZNF736, ZNF737, ZNF75D, ZNF770, ZNF772, ZNF790, ZNF792, ZNF793, ZNF799, ZNF80, ZNF814, ZNF829, ZNF831, ZNF844, ZNF845, ZNF846, ZNF85, ZNF850, ZNF852, ZNF880, ZNF90, ZNF93, ZNFX1, ZNG1A, ZNHIT6, ZSCAN2, ZSCAN25, ZSCAN31, ZSWIM1, ZSWIM5, ZYG11B
Column: pnas.2116427118.sd08.xlsx-Sheet1-Cluster_13

Paper: PMC8673586 (part 5 of 6)
